Paper: PMC12289723
Gene lists read by software from the paper's tables and supplementary files (Rummagene). Names were converted to human gene symbols, whatever the organism studied; row order is not kept.

Column: 12020_2025_Article_4266.nxml-Table_1-Marker
Genes (36): ABCC3, ANGPT2, BMAL1, CCND2, CDH1, CHI3L1, CITED1, CTNNB1, DUSP4, EFNB2, EGFR, FCGBP, FN1, HMGA2, KRT19, LGALS3, LRP4, MATN2, MRC2, NCAM1, PAPPA, PROS1, PSD3, PTMA, PTMS, QPCT, SERPINA1, SFN, SH2D1A, STOML2, TFF3, TIMP1, TIPARP, TMPRSS4, TPO, UBE2C
